Paper: PMC7578862 (part 3 of 3)
Source: Rummagene, which extracts columns of genes from supplementary tables. Genes are given as human symbols even where the study used another organism, and not in the table's order.

Column: JCMM-24-11874-s008.xlsx-PCOS_m6A_peaks_annotation-Unnamed_4
Caption: and 3405 m6A peaks were identified in the controls and PCOS patients, respectively (Table **S4**)  Table S4  Click here for additional data file
Genes (1948): A4GALT, AACS, AAK1, ABAT, ABCA4, ABCB1, ABCC1, ABCC4, ABCC6, ABCG1, ABHD12, ABHD17B, ABL2, ABLIM2, ABR, ABTB3, ACBD5, ACER2, ACKR5, ACOT7, ACTN2, ACTN4, ACYP2, ADAM10, ADAM12, ADAM7, ADAMTS12, ADAMTS13, ADAMTS16, ADAMTS19, ADAMTS2, ADAMTS20, ADAMTS6, ADAMTSL1, ADAMTSL3, ADAR, ADARB1, ADARB2, ADCY9, ADGRB1, ADGRE3, ADGRG1, ADGRG4, ADGRL3, ADGRV1, ADK, ADNP, ADRA1B, AFAP1, AFF1, AFF2, AFF4, AFG1L, AGAP1, AGAP5, AGBL1, AGBL4, AGFG1, AGO2, AGPAT3, AGRN, AGTRAP, AHCTF1, AK2, AKAP17A, AKAP6, AKR1A1, ALDH1A2, ALDH3B2, ALG13, ALK, ALPK2, ALS2, AMER1, AMMECR1L, AMPH, ANAPC7, ANGPT1, ANKDD1A, ANKLE2, ANKMY1, ANKRD11, ANKRD33B, ANKRD44, ANKRD7, ANKS1A, ANKS1B, ANO1, ANO2, ANO4, ANTXR2, ANXA2, ANXA4, AOAH, AOPEP, AP1AR, AP1G1, AP2A2, AP3B1, AP3D1, AP3M1, AP4S1, APBA1, APBA2, APEH, APP, APPBP2, APPL2, AQR, ARAP1, ARB2A, ARF6, ARFGEF2, ARGLU1, ARHGAP20, ARHGAP24, ARHGAP32, ARHGAP5, ARHGEF10, ARHGEF16, ARHGEF18, ARHGEF33, ARHGEF4, ARID4A, ARID5B, ARK2N, ARL13B, ARL15, ARMH3, ARMH4, ARSB, ARSK, ASAP1, ASAP2, ASCC2, ASCC3, ASIC2, ASMTL, ASPSCR1, ASTL, ASTN2, ATAD2B, ATE1, ATF2, ATG4C, ATOSA, ATP10A, ATP11C, ATP12A, ATP2B2, ATP4A, ATP7A, ATP8A1, ATP8A2, ATP8B1, ATP9B, ATXN1, ATXN10, AUTS2, BAALC, BABAM2, BACE2, BACH2, BAHCC1, BAIAP3, BAK1, BANK1, BAZ1B, BAZ2B, BCAT1, BCL2, BCL2L13, BCL9L, BCO1, BDNF, BHLHE40, BICC1, BICRAL, BIRC6, BLTP1, BLZF1, BMAL2, BMP2, BMPR1B, BNC2, BOD1L1, BORCS5, BPHL, BPNT2, BPTF, BRCA2, BRD10, BRINP1, BRSK2, BTBD8, BTBD9, BUB1B-PAK6, C10orf90, C12orf42, C12orf56, C13orf46, C16orf95, C18orf63, C1GALT1, C1GALT1C1, C1QTNF4, C4orf50, C8orf74, CA10, CABCOCO1, CABIN1, CABLES1, CACNA1A, CACNA1B, CACNA1D, CACNA1H, CACNA2D2, CACNA2D3, CACNA2D4, CACNB4, CACNG5, CADM2, CADPS, CADPS2, CALCR, CAMK1D, CAMK2A, CAMK4, CAMKMT, CAMSAP3, CAMTA1, CANX, CAP2, CAPN9, CARD18, CARF, CARMIL1, CASKIN2, CAST, CASZ1, CATSPERB, CATSPERE, CBFA2T3, CBX8, CC2D1A, CC2D2A, CCAR1, CCDC141, CCDC148, CCDC186, CCDC28A, CCDC39, CCDC6, CCDC60, CCDC61, CCDC66, CCDC73, CCDC77, CCDC88C, CCDC93, CCN5, CCNY, CCR3, CCSER1, CCSER2, CD200R1, CD28, CD2AP, CD5, CDC14A, CDC25B, CDC42BPB, CDC50A, CDH11, CDH12, CDH18, CDH19, CDH2, CDH20, CDH23, CDH4, CDH5, CDH6, CDH7, CDH8, CDK14, CDK17, CDK19, CDK5RAP2, CDK6, CDK8, CDKAL1, CDNF, CDV3, CDYL, CEBPD, CECR2, CELF4, CENPP, CEP131, CEP170B, CEP290, CEP295NL, CEP41, CEP43, CERKL, CFAP299, CFAP45, CFAP46, CFAP47, CFAP54, CFAP58, CFAP95, CFLAR, CHAF1A, CHCHD6, CHD5, CHD9, CHKA, CHL1, CHM, CHMP1A, CHRM3, CHRNA4, CHRNB1, CHST9, CHSY3, CLASP1, CLCN4, CLDN10, CLIP2, CLMP, CLOCK, CLSTN1, CLSTN2, CLYBL, CMIP, CMKLR2, CMSS1, CNBD1, CNKSR2, CNOT9, CNTLN, CNTN1, CNTN4, CNTN5, CNTN6, CNTNAP2, CNTNAP5, COA1, COBLL1, COG5, COG8, COIL, COL18A1, COL19A1, COL22A1, COL23A1, COL25A1, COL27A1, COL28A1, COL4A1, COL4A2, COL4A3, COL4A5, COL4A6, COL5A1, COL5A3, COL6A1, COLEC12, COLGALT2, COPG2, COPS8, COQ5, COQ8A, CORO2A, COX6B2, COX7B2, CPA5, CPA6, CPEB3, CPNE4, CPS1, CPT1A, CRAT, CREB5, CREBBP, CRISPLD2, CRK, CRLF2, CRMP1, CROT, CRPPA, CSF2RA, CSGALNACT1, CSMD1, CSMD2, CSMD3, CSNK1D, CSNK1G1, CSNK2A1, CSRNP3, CSTA, CTDSPL, CTNNA2, CTNNA3, CTNND2, CTPS2, CUBN, CUL2, CUL4B, CYFIP2, CYRIA, DAAM1, DAB1, DAB2IP, DAGLA, DAO, DAPK3, DBX2, DCAF1, DCAF5, DCAF8L1, DCBLD1, DCC, DCDC1, DCDC2B, DCLK1, DCLK2, DDC, DDX23, DEAF1, DENND4C, DEPDC5, DGKB, DGKH, DGKI, DHCR7, DHRSX, DHX32, DHX33, DHX9, DIAPH3, DICER1, DIDO1, DIP2B, DIP2C, DIS3L, DIS3L2, DISC1, DISP3, DLC1, DLEC1, DLG2, DLG3, DLGAP1, DLGAP2, DMD, DMGDH, DNAH11, DNAH14, DNAH17, DNAH2, DNAH7, DNAH9, DNAI1, DNAI7, DNAJC1, DNAJC13, DNAJC5, DNAJC6, DOCK1, DOCK10, DOCK3, DOCK4, DOCK5, DOK6, DOP1B, DPP10, DPP6, DPY19L1, DRC10, DRC3, DROSHA, DSCAM, DST, DTHD1, DTNA, DTNB, DTNBP1, DUSP15, DVL3, DYM, DYNC1I1, DYNC2H1, DYNC2I1, DYSF, DZIP3, E2F1, E2F3, EBF1, EBF2, EBF3, ECE1, ECHS1, ECM2, ECSCR, EDA, EDIL3, EEFSEC, EFCAB10, EFCAB11, EFCAB12, EFCAB13, EFHC2, EFL1, EFNA5, EGFR, EGLN1, EHF, EHMT1, EIF2B3, EIF2S3B, EIF3E, EIF4G3, EIPR1, ELAVL4, ELF1, ELF2, ELF5, ELFN1, ELMO1, ELP4, EML1, EML5, EMP2, ENAM, ENDOG, ENDOV, ENKUR, ENO2, ENOPH1, ENTREP2, EPB41L2, EPB41L3, EPB41L4A, EPB41L5, EPGN, EPHA3, EPHA4, EPHA8, ERAP1, ERBIN, ERC1, ERC2, EREG, ERG, ERI1, ERI3, ERICH1, ERN2, ERP44, ESR2, ETNK1, ETNPPL, ETS1, ETS2, ETV1, EVA1A, EVA1C, EVC, EVI5, EXD1, EXOC3, EXOC4, EXOC8, EXT1, EXT2, EYS, F10, F2RL2, FAM107A, FAM120A, FAM135B, FAM167A, FAM168A, FAM171A1, FAM184B, FAM186A, FAM53A, FAM53B, FANCC, FAR2, FAT1, FBLN1, FBN2, FBXL17, FBXL2, FBXL3, FBXO36, FBXO8, FBXW8, FCHSD2, FCRL6, FCSK, FDX1, FEM1C, FER, FETUB, FGF12, FGF14, FGGY, FHDC1, FHIP1A, FHL3, FHOD3, FIBCD1, FIGN, FILIP1, FILIP1L, FLT4, FMN2, FMNL3, FNBP1, FNDC1, FNDC7, FOCAD, FOSB, FOXD2, FOXN3, FOXO1, FOXP1, FOXP2, FPGT-TNNI3K, FREM1, FRMD3, FSIP1, FSTL5, FTO, FUCA1, FUT4, FUT8, FXR2, FYB1, FYB2, GAB2, GABPA, GABPB1, GABRB1, GABRG3, GAD2, GAK, GALNT17, GALNTL6, GAPVD1, GAS2, GBE1, GBX1, GCC1, GDF10, GET4, GFM2, GFRA1, GFRA3, GGT7, GHR, GHSR, GIGYF2, GIN1, GIT2, GJA3, GK, GLDC, GLI2, GLI3, GLIPR1, GLIS1, GLP1R, GLRA2, GMDS, GMEB2, GNA12, GNAQ, GNGT1, GNPDA1, GNPDA2, GOLGA3, GOLGA6L2, GOLM1, GORASP2, GPBP1, GPC4, GPC5, GPI, GPM6A, GPNMB, GPR137B, GPR141, GPR143, GPR149, GPR158, GPR176, GPR26, GRB10, GRB2, GREB1, GRHL3, GRIA1, GRIA4, GRID1, GRID2, GRIK1, GRIK3, GRIN2A, GRK3, GRM1, GRM3, GRM4, GRM6, GRM7, GRM8, GRTP1, GRXCR1, GSK3B, GTF2E2, GTF2IRD1, GUCY1B1, H2BC15, H3C7, HARS1, HBE1, HBG2, HCN1, HDAC11, HDAC4, HDAC8, HECW1, HECW2, HEG1, HEPHL1, HERC2, HERC4, HERC6, HERPUD2, HESX1, HGH1, HIRA, HIVEP1, HIVEP2, HIVEP3, HLCS, HLF, HLX, HMCN2, HMGB4, HMGCLL1, HNF4A, HOXA6, HPCAL1, HPRT1, HPSE2, HS3ST3A1, HS6ST1, HS6ST3, HSF2BP, HTR2C, ICA1, ICA1L, ICAM3, IDE, IER5L, IFT52, IFT56, IFTAP, IGF2, IGF2BP2, IGF2BP3, IGF2R, IGSF1, IKZF1, IL16, IL18R1, IL1RAPL1, IL1RAPL2, IL36G, IL4R, IL9R, ILDR1, ILDR2, ILRUN, IMMP2L, IMPA2, IMPG1, INIP, INPP4B, INPP5B, INS-IGF2, INSC, INSIG2, IP6K2, IPO9, IQCJ, IQCJ-SCHIP1, IQGAP2, ISG20L2, IST1, ITCH, ITFG1, ITGA11, ITGA9, ITGB6, ITPK1, ITPR1, ITPRID1, IYD, JAK2, JAKMIP1, JAKMIP3, JAM3, JARID2, JHY, JMJD1C, JMY, JPH1, JPH4, JUN, KALRN, KANK1, KANK2, KAT14, KATNAL1, KCNAB1, KCNG3, KCNH1, KCNH5, KCNH7, KCNH8, KCNIP1, KCNIP4, KCNJ6, KCNK1, KCNK10, KCNK17, KCNK2, KCNK3, KCNMA1, KCNMB2, KCNN2, KCNN3, KCNQ1, KCNQ2, KCNQ5, KCNU1, KCNV2, KCTD8, KDM2B, KDM3A, KDM4A, KDM4B, KDM5D, KEAP1, KHDRBS2, KIAA1549, KIDINS220, KIF11, KIF18A, KIF1A, KIF1B, KIF5A, KIF5C, KIF6, KIFAP3, KIR3DL1, KIRREL3, KISS1, KLC1, KLC2, KLF18, KLF7, KLF8, KLHDC4, KLHL1, KLHL32, KLHL36, KLHL42, KLHL9, KLKB1, KMT2B, KMT2E, KNDC1, KPNA1, KREMEN1, KRR1, KSR2, KYAT1, L3MBTL4, LACTB, LAMA2, LAMB4, LARGE1, LASP1, LATS2, LCLAT1, LCN10, LCN12, LCORL, LCP1, LEF1, LEPR, LFNG, LGR6, LHFPL2, LHFPL3, LIMCH1, LIMD1, LINC02210-CRHR1, LINGO1, LINGO2, LIPC, LMF1, LMLN, LMO7, LMTK1, LMX1A, LNPK, LOXHD1, LOXL4, LPCAT1, LPP, LRBA, LRCH2, LRCH3, LRFN2, LRIT3, LRP1, LRP1B, LRP2, LRP5, LRP8, LRPAP1, LRPPRC, LRRC20, LRRC28, LRRC31, LRRC53, LTBP1, LTBP4, LUC7L3, LURAP1L, LUZP2, LYPD6, LYST, M1AP, MACF1, MACROD2, MAD1L1, MAGEB10, MAGI1, MAGI2, MAK, MAML3, MAMLD1, MAN2B2, MANBA, MANF, MAOA, MAP1B, MAP2, MAP2K7, MAP3K19, MAP3K21, MAP3K3, MAP4, MAP4K4, MAP6, MAPK1, MAPK10, MAPK14, MAPK8, MAPK8IP3, MARCO, MARK2, MAST4, MATCAP1, MBD6, MBNL2, MBOAT1, MBOAT2, MC1R, MCC, MCF2L, MCM6, MCOLN2, MCPH1, MCTP1, MDGA2, ME3, MECP2, MED16, MED23, MEGF10, MEGF11, MEI1, MEIKIN, MEIOB, MEIS2, METTL15, METTL16, MFAP3, MFHAS1, MGAM2, MGAT4D, MGRN1, MICAL3, MICU2, MIMS1, MINAR1, MINDY2, MITF, MLIP, MLLT10, MLLT3, MMP15, MMP16, MMP25, MMP26, MN1, MNAT1, MOBP, MON2, MORC4, MORN2, MPP4, MPRIP, MRAP, MROH5, MROH6, MROH8, MRPL37, MRPL46, MRTFB, MSANTD4, MSH4, MSRA, MT-ATP6, MT-ATP8, MT-CO3, MT-ND1, MT-ND4, MT-ND6, MTDH, MTMR1, MTNR1B, MTSS1, MTUS1, MTUS2, MUC12, MUC16, MUC2, MUC3A, MUC4, MUC5AC, MUC7, MYCBP, MYLK3, MYO10, MYO16, MYO18B, MYO5B, MYO7B, MYO9A, MYPN, MYRIP, MYZAP, NAAA, NAALADL2, NACC2, NALF1, NBAS, NBEA, NCALD, NCKAP1, NCKAP5, NCOR2, NDC80, NDE1, NDST3, NDST4, NDUFA9, NDUFB9, NEB, NECTIN2, NEK11, NEK7, NEK9, NELL1, NF2, NFASC, NFE2L1, NFE2L2, NFIA, NIN, NKAIN2, NKAIN3, NKD1, NLGN1, NLGN4X, NLK, NLRC4, NLRP11, NME7, NMNAT1, NOBOX, NOCT, NOL10, NOVA1, NOX3, NOX4, NPAS3, NPEPPS, NPFFR1, NPHP4, NPR3, NPY5R, NR1H4, NR3C2, NR5A2, NRBP2, NRCAM, NRG3, NRK, NRXN3, NSMCE2, NSRP1, NTM, NTMT2, NTN1, NTN5, NTRK2, NUFIP2, NUP210L, NUP35, NXPH1, OASL, OBSL1, OCA2, OCLN, ODAD2, OGDHL, OGFR, OGN, OLFM1, OPCML, OPHN1, OPRM1, OR2T1, OR51B5, OR52D1, OR7D4, OR9Q1, OSBPL10, OSBPL6, OSBPL8, OSTN, OTOG, OTOGL, OTUD4, OTUD5, OTUD6B, OVCH1, PABIR3, PACRG, PACSIN2, PAFAH1B1, PAIP2B, PAK1, PAK2, PAK5, PALLD, PAN3, PAPPA, PAPPA2, PARD3, PARD3B, PARK7, PATJ, PATL1, PAX5, PAX6, PAX8, PBLD, PBRM1, PBX1, PCBP3, PCCA, PCDH7, PCGF3, PCGF5, PCLO, PCM1, PCSK2, PCSK5, PDE11A, PDE1A, PDE1B, PDE4D, PDE7A, PDE7B, PDE8B, PDF, PDIA5, PDK3, PDPN, PDSS2, PEBP4, PEPD, PEX5L, PGAP1, PHACTR3, PHF10, PHF20, PHF21B, PHF7, PHKG2, PI4KB, PIAS4, PID1, PIK3C2G, PITPNB, PIWIL2, PIWIL4, PJA1, PJA2, PKD2, PKIB, PKN2, PKP2, PLA2G4A, PLA2G4E, PLA2G4F, PLA2R1, PLAC1, PLCB1, PLCB4, PLCL1, PLD5, PLEKHA2, PLEKHA4, PLEKHA7, PLEKHG1, PLEKHG4B, PLEKHG7, PLEKHH1, PLEKHM1, PLET1, PLSCR3, PLVAP, PLXNA4, PML, PNISR, PNPLA1, POFUT2, POLR1A, POU2F1, POU6F2, PPFIA1, PPFIBP1, PPM1D, PPM1E, PPM1K, PPP1R12A, PPP1R12B, PPP1R14C, PPP1R3B, PPP1R3F, PPP1R42, PPP1R9A, PPP2CA, PPP2R2D, PPP2R3C, PPP6R2, PPP6R3, PRDM10, PRDM15, PRDM16, PRDM8, PRELID2, PREP, PREX2, PRICKLE1, PRKAG2, PRKAR1B, PRKCA, PRKCB, PRKCE, PRKCI, PRKD1, PRKG1, PRKN, PRORP, PRPF6, PRR16, PRSS16, PRSS23, PRSS58, PSD3, PSEN1, PSIP1, PSMB7, PSME4, PSTPIP1, PTAR1, PTBP3, PTER, PTGFR, PTGFRN, PTK2B, PTK6, PTP4A1, PTPN21, PTPRD, PTPRF, PTPRG, PTPRJ, PTPRM, PTPRN2, PTPRO, PTPRT, PUM1, PUM2, PVALEF, PWWP2B, PXDN, PXDNL, PYHIN1, QTMAN, RAB11FIP3, RAB11FIP5, RAB1A, RAB20, RAB30, RAB37, RAB3IL1, RAB40B, RAB5C, RABL6, RAD21, RAD51B, RAD52, RAD54L2, RAF1, RAG2, RALA, RALGPS1, RALGPS2, RAP1GAP2, RAP1GDS1, RAPGEF6, RARRES1, RASA1, RASA3, RASGRP1, RASGRP3, RASSF6, RASSF8, RBBP6, RBFOX1, RBL1, RBM10, RBM12B, RBM25, RBM47, RBMS3, RBP3, RCBTB1, REDIC1, RELCH, RELL1, REPS1, REPS2, RERE, RFLNA, RGL1, RGS16, RGS6, RGS7, RGS7BP, RIC3, RICTOR, RIGI, RILPL1, RIMS1, RIMS2, RIT2, RLF, RNF103-CHMP3, RNF13, RNF144B, RNF146, RNF168, RNGTT, RNLS, RNPS1, ROBO1, ROCK1, ROR1, RORA, RPAIN, RPGR, RPH3AL, RPS29, RPS6KA2, RPS6KA3, RPS6KA4, RPS6KA5, RPS6KB1, RPS6KC1, RPTOR, RPUSD2, RRAS2, RSRC1, RTF1, RTKN2, RTN4, RTN4R, RTN4RL1, RTTN, RUFY4, RUNDC1, RUNDC3B, RUNX1T1, RYR2, S100P, SACK1G, SAMD11, SAMD12, SAMD5, SAMHD1, SAMSN1, SAMTOR, SBF2, SBK1, SBNO2, SCAI, SCAPER, SCFD2, SCG3, SCHIP1, SCMH1, SCN3A, SCNN1D, SCUBE1, SDCCAG8, SDF2, SDHC, SDK1, SDK2, SDR42E2, SEC11C, SEC13, SEC24B, SEC31B, SEH1L, SEL1L2, SEMA3E, SEMA3G, SEMA4C, SEMA5A, SENP6, SENP7, SEPHS1, SERGEF, SERINC2, SERINC5, SERPINA9, SERTM1, SESTD1, SEZ6L, SFMBT2, SFTPB, SFTPC, SGCD, SGCE, SGCG, SGCZ, SGF29, SGIP1, SGSM1, SH2D1B, SH3PXD2A, SH3PXD2B, SH3RF1, SH3RF2, SH3RF3, SHCBP1, SHCBP1L, SHISA9, SHOC2, SHROOM2, SHROOM4, SIK2, SIK3, SIMC1, SIN3A, SINHCAF, SIPA1, SIRT3, SLA, SLAIN1, SLAMF7, SLC10A7, SLC12A2, SLC12A6, SLC12A7, SLC13A3, SLC15A4, SLC16A2, SLC20A2, SLC22A2, SLC22A23, SLC22A7, SLC23A2, SLC25A21, SLC25A26, SLC25A36, SLC25A4, SLC25A43, SLC26A4, SLC26A8, SLC28A1, SLC34A1, SLC35C1, SLC35D1, SLC35D4, SLC38A10, SLC39A11, SLC39A8, SLC44A5, SLC4A4, SLC4A5, SLC5A1, SLC5A10, SLC5A4, SLC5A7, SLC5A9, SLC6A14, SLC6A17, SLC6A4, SLC7A11, SLC7A14, SLC9A7, SLCO1C1, SLCO4A1, SLFN11, SLIT1, SLIT2, SLIT3, SLTM, SMAD2, SMARCC1, SMC1B, SMIM35, SMIM8, SMOC2, SNCAIP, SND1, SNPH, SNTB1, SNTG1, SNX19, SNX24, SNX25, SNX32, SOBP, SOCS6, SOD2, SORBS2, SORCS1, SORCS2, SOS1, SOWAHC, SOX13, SOX5, SOX6, SP100, SPACA3, SPAG17, SPAG4, SPAG6, SPAG9, SPARCL1, SPATA1, SPATA13, SPATA3, SPATA6, SPATC1, SPATS2L, SPEN, SPHKAP, SPIDR, SPMIP9, SPOCK3, SPON2, SPOP, SPOUT1, SPRED2, SPRTN, SPSB4, SPTLC3, SRBD1, SRCAP, SRCIN1, SRGAP1, SRGN, SRI, SRP54, SRPX, SRRM4, SSBP2, SSBP3, ST3GAL3, STAG1, STAP1, STARD10, STARD13, STARD9, STK17B, STK35, STK39, STK4, STK40, STON1, STON1-GTF2A1L, STX2, STX8, STXBP4, STXBP5L, STYX, SUGCT, SULF1, SUMF1, SUZ12, SV2C, SVIL, SVOPL, SYN3, SYNDIG1L, SYNE3, SYNJ2, SYNPO2, SYNPR, SYNRG, SYT1, SYT14, SYT9, SYTL5, TAB3, TACC2, TAF4, TAF8, TAFA1, TAFA5, TAL1, TBC1D16, TBC1D19, TBC1D22A, TBC1D30, TBC1D31, TBC1D5, TBC1D8, TBC1D9, TBCK, TBL1X, TBL1XR1, TBPL1, TCAF1, TCEA3, TCF12, TCF4, TCF7L1, TCFL5, TDP1, TDRD12, TECTA, TEKT1, TERT, TET1, TET3, TEX26, TEX29, TEX46, TFEB, TFEC, TFR2, TG, THAP3, THAP4, THAP9, THEMIS, THPO, THRB, THSD4, THSD7A, THSD7B, TIAM2, TIMM50, TIMP2, TIMP3, TLK1, TLK2, TLL1, TLN2, TM2D1, TM4SF1, TMBIM4, TMC1, TMCC2, TMEM117, TMEM132B, TMEM132C, TMEM132D, TMEM132E, TMEM135, TMEM14B, TMEM156, TMEM164, TMEM181, TMEM203, TMEM229B, TMEM232, TMEM252, TMEM62, TMF1, TMPRSS2, TMSB4Y, TNFRSF10B, TNFRSF13C, TNFRSF14, TNIK, TNKS, TNNI3K, TNR, TNRC18, TNRC6A, TNS1, TNS3, TNXB, TOR4A, TOX2, TP53I11, TP73, TPM4, TPO, TPST2, TRAF3IP3, TRAPPC9, TRDN, TRIL, TRIM14, TRIM24, TRIM37, TRIM55, TRIM56, TRIM66, TRIO, TRIP12, TRMT11, TRPC7, TRPS1, TRPV3, TRRAP, TRUB1, TRUB2, TSBP1, TSGA10, TSHZ2, TSPAN12, TSPAN4, TSPAN8, TSPAN9, TSPEAR, TTC23L, TTC28, TTC34, TTC6, TUBD1, TUBGCP2, TULP4, TUSC3, TUT7, UBALD1, UBE2F, UBE2J1, UBE2K, UBE2O, UBE2R2, UBE3C, UBN2, UBR1, UBR3, UBR4, UBXN2A, UCN3, UFD1, UGGT1, UGT8, UIMC1, ULK1, ULK4, UMODL1, UNC13B, UNC13C, UNC5A, UNC5C, UNC5D, UNK, UPF2, UPF3A, UPP2, USH2A, USP12, USP30, USP32, USP34, USP35, USP43, USP54, UTP20, UTP4, UTRN, VAMP4, VAPB, VCF2, VCL, VCPIP1, VEPH1, VKORC1L1, VNN1, VPS13A, VPS13C, VPS13D, VPS37B, VPS8, VRK2, VSIR, VTI1B, VWA8, WAC, WARS1, WASHC4, WDFY3, WDR18, WDR33, WDR6, WDR72, WDR81, WDR86, WNK2, WNK3, WNT3A, WRAP73, WWC1, WWOX, XG, XK, XKR4, XKR5, XPNPEP3, XPO7, XRCC4, YAE1, YIPF4, YTHDF2, YWHAE, ZBED1, ZBTB16, ZBTB17, ZBTB20, ZBTB4, ZBTB44, ZBTB46, ZBTB7C, ZC2HC1C, ZC3H13, ZC3H14, ZC3H3, ZC3HC1, ZCCHC2, ZCCHC24, ZCCHC7, ZDHHC1, ZDHHC13, ZER1, ZFHX3, ZFP28, ZFP37, ZFYVE16, ZFYVE9, ZKSCAN2, ZMAT4, ZMAT5, ZMIZ1, ZMYND8, ZNF106, ZNF12, ZNF121, ZNF140, ZNF213, ZNF236, ZNF283, ZNF316, ZNF367, ZNF385D, ZNF407, ZNF431, ZNF438, ZNF443, ZNF445, ZNF507, ZNF511-PRAP1, ZNF512, ZNF532, ZNF536, ZNF544, ZNF557, ZNF594, ZNF609, ZNF619, ZNF654, ZNF674, ZNF703, ZNF708, ZNF716, ZNF772, ZNF787, ZNF804A, ZNF804B, ZNF829, ZNF83, ZNF831, ZNF883, ZNF90, ZNF98, ZNRF2, ZNRF3, ZPBP, ZRANB3, ZSWIM5
